Source: Rummagene, which extracts columns of genes from supplementary tables. Genes are given as human symbols even where the study used another organism, and not in the table's order.

Genes (136): ACD AIFM1 ALKBH3 APAF1 APEX1 APEX2 APTX ASF1A ATF7IP ATM ATRIP ATRX ATXN3 BAX BLM BRCA1 BRIP1 CCNE2 CCNO CDC25A CDC25C CDC45 CDC6 CDK2 CDKN2D CENPF CEP164 CHAF1A CLSPN CRY2 CYCS DCLRE1B DCLRE1C DDB2 DKC1 DTL ENDOG ERCC1 ERCC2 ERCC8 ESCO2 FANCA FANCB FANCF FANCM FBH1 GADD45A GATAD2A GINS2 GINS4 H2AX HAUS7 HINFP HMGB1 HMGB2 HSPA1L INTS3 KIF22 KPNA2 MBD4 MCM10 MCM2 MCM3 MCM5 MCM6 MCM7 MCM8 MLH1 MORF4L2 MRE11 MSH2 MSH5 MUS81 MUTYH NASP NSMCE1 NUP98 OGG1 PARP3 PCNA PHB1 PMS2 POLA1 POLD2 POLD4 POLG POLM POT1 PPFIBP1 PPIA PRPF19 PSMC3IP RAD51AP1 RAD54B RAD54L RAD9A RAD9B RBBP4 RBBP7 RBM14 RBM4 RECQL RECQL4 RECQL5 RMI1 RPA1 RPA2 RPAIN RRM1 RRM2 RUVBL1 RUVBL2 SET SETX SFPQ SMC3 SMG1 TDG TERF1 TINF2 TIPIN TK1 TOP1 TOP2A TOP2B TP53BP1 UHRF1 UNG USP1 UVRAG VCP XAB2 XPC XRCC1 XRCC3 XRCC4
Column: supp_gkw096_nar-03505-x-2015-File018.xlsx-Target_genes_per_GO_class-MORF4L1_3
Caption: SUPPLEMENTARY DATA

Genes (287): AARS1 AASDH ABCA7 ABCB6 ABCB8 ABCF2 ABL2 ACACA ACLY ACSM3 ACSS2 ACTA2 ACTB ACTL6A ACTR1B ACTR2 ADK AFG2B AK2 APAF1 ARAF ASNS ATAD2 ATAD3A ATAD3B ATM ATP2A2 ATP5F1B ATP6AP1 ATRX AURKA AURKB BAZ1B BBS10 BBS12 BLM BRIP1 BUB1 CAMKK1 CCT2 CCT3 CCT6A CDC6 CDK1 CDK16 CDK2 CDKL5 CETN2 CHD6 CHD8 CHEK2 CHKA CHKB CIT CKB CLCN3 CLCN6 CSNK1G1 CSNK1G3 DALRD3 DARS2 DCAKD DDX10 DDX19B DDX24 DDX41 DDX49 DDX5 DDX50 DHX15 DHX29 DHX34 DHX35 DHX38 DHX57 DHX8 DICER1 DTYMK EHD1 EHD4 EIF2AK3 EIF2B2 EIF4A1 EPHB4 ERBB2 ERCC2 FANCM FBH1 FLAD1 FPGS FYN G3BP1 GART GET3 GK GLUL GOLGA5 GRK6 GSK3B GUK1 HLA-DMA HLA-DMB HLA-DOB HLA-DRA HLTF HSP90B1 HSPA13 HSPA14 HSPA1A HSPA1B HSPA1L HSPA2 HSPA5 HSPA8 HSPH1 HYOU1 IARS1 IDH3G ILF2 IP6K1 IP6K2 KIF11 KIF14 KIF18A KIF18B KIF1B KIF20B KIF22 KIF23 KIF24 KIF4A LARS1 LATS1 LMTK2 MAGI3 MAP2K1 MAP2K3 MAP3K14 MAP3K3 MAP3K7 MAP3K9 MAPK7 MAPK9 MARK3 MAST3 MCCC1 MCCC2 MCM2 MCM3 MCM5 MCM6 MCM7 MCM8 MKI67 MKKS MLH1 MMAB MORC3 MSH2 MSH5 MTHFD1 MTOR MTREX MVD MVK MYH10 MYH9 MYO1E NARS1 NAT10 NAV2 NEK2 NME7 NMNAT1 NOLC1 NRBP1 NUAK2 NUBP2 OXSR1 PAK4 PANK1 PANK2 PANK3 PARS2 PASK PC PDIK1L PDK2 PDK3 PDK4 PEBP1 PEX1 PFKFB2 PGK1 PGK2 PHKG2 PI4K2A PIF1 PIK3C3 PIM2 PIM3 PIP4K2B PIP5K1A PIP5KL1 PKN2 PLK1 PLK4 PMS2 PMVK PNPLA8 PRKACA PRKCZ PRPS1 PSMB8 PSMC3 PTK2B QRSL1 RAB1A RAD54B RAD54L RARS2 RECQL RECQL4 RECQL5 RIOK1 RP2 RPS6KA2 RPS6KA5 RRM1 RUNX1 RUVBL1 RUVBL2 SARS2 SCYL3 SEPHS2 SETX SHPK SLFN11 SLFN5 SMARCA2 SMARCA5 SMC3 SMG1 SPHK2 STARD9 STK10 STK17B STK40 TAF1 TARS1 TARS2 TCP1 TDRD9 TESK2 TFG THNSL1 TIMM44 TK1 TOP1 TOP2A TOP2B TOR2A TOR3A TPX2 TRNT1 TTBK2 TTF2 TTK TYK2 UBE2C UBE2D3 UBE2F UBE2I UBE2J1 UBE2S UBE2T UCK2 ULK4 VCP VPS4B VRK1 VRK3 WARS1 WARS2 WEE1 XRCC3 ZRANB3
Column: supp_gkw096_nar-03505-x-2015-File018.xlsx-Target_genes_per_GO_class-FASTKD3
Caption: SUPPLEMENTARY DATA

Genes (427): ACTL6A ADNP2 ADRM1 ANP32A APEX1 ARID3B ARID4A ARID4B ARID5A ARNT ASF1A ASF1B ASH2L ATAD2 ATF2 ATF3 ATF4 ATF6B ATF7 ATF7IP ATXN3 BAZ1B BBX BMAL1 BRD8 BRMS1L CAMTA1 CAND1 CASP8AP2 CAVIN1 CBX8 CCNK CCNL2 CCNT1 CEBPG CENPU CGGBP1 CHAF1A CHD6 CHD8 CITED4 CLOCK CNBP CNOT1 CNOT3 CNOT6 CREB3L2 CREB3L3 CREB3L4 CREM CRY2 CTNND1 DAXX DBP DDIT3 DEDD2 DENND4A DIDO1 DMRTA1 DPF1 DPF3 E2F1 E2F3 E2F7 E2F8 EDF1 EFCAB6 ELK1 ELL3 ELOC ELP4 EPAS1 EPC1 ERCC2 ERCC8 ESR2 ETV4 EZH2 FOXC2 FOXK2 FOXN2 FRYL GATA2 GATAD2A GATAD2B GTF2A1 GTF2E1 GTF3C1 GTF3C5 HABP4 HBP1 HDAC1 HDAC11 HDAC4 HDAC6 HES1 HES6 HIF1A HINFP HIP1 HLTF HLX HMG20B HNRNPUL1 HOMEZ HOXA1 HOXA4 HOXA5 HOXB13 HOXB7 HOXC12 HOXC13 HOXC4 HOXC9 HSF2 ILF2 ILF3 ING3 INSM2 IRF1 IRF2 JUN JUNB JUND KDM2A KDM3A KDM4A KDM4B KDM4D KHSRP KLF10 KLF11 KLF13 KLF5 KLF6 KLF7 KMT5A KMT5C L3MBTL2 LMO4 MAF1 MAFA MAML1 MCM2 MCM3 MCM5 MCM6 MCM7 MCM8 MECP2 MED19 MED21 MED24 MED29 MED30 MED7 MEF2D MIER1 MLLT1 MLX MLXIP MNX1 MORF4L1 MORF4L2 MRTFA MSL3 MSX1 MTERF2 MTF1 MXD1 MXD3 MXD4 MZF1 NCOA4 NFE2L1 NFKB2 NFKBIB NFKBIZ NFYA NFYB NFYC NKX3-1 NPAT NR1D2 NR2C2 NR2F1 NR2F2 NR3C2 NR4A2 NR4A3 NSD2 ONECUT2 PAF1 PAX6 PBX1 PBX4 PDCD6 PER1 PER2 PHB2 PHF12 PHF5A PHF6 PHTF2 PLAG1 PNN PNRC1 PNRC2 POLR1A POLR1D POLR1E POLR1H POLR2I POLR2K POLR3F POLR3H POLR3K POLRMT PPARD PPP1R10 PQBP1 PRDM10 PRDM2 PRMT5 PTMA PTOV1 RARA RBBP4 RBBP7 RBM14 RBM39 RBM4 RCOR1 RERE RFX1 RFX2 RFX5 RLIM RNF4 RRAGC RSF1 RUNX1 RUVBL1 RUVBL2 SAP130 SAP30BP SAP30L SARNP SCAI SERTAD1 SERTAD3 SF1 SFPQ SIN3A SIX5 SLC30A9 SMAD2 SMAD3 SMAD6 SMARCA2 SMARCA5 SNAI2 SNAI3 SND1 SOX4 SOX9 SP1 SP2 SP4 SREBF2 SRF SSBP3 SSX5 STAT1 STAT2 STAT3 SUPT7L SUV39H1 TADA2B TAF1 TAF1D TAF5L TAF6L TBL1X TBP TBPL1 TBX2 TBX3 TCEANC TCERG1 TCF19 TEF TFB1M TFB2M TFCP2 TFDP2 TFE3 TGFB1I1 THAP1 TLE3 TLE4 TP53BP1 TRAF7 TSPYL2 TTF2 TTLL5 TXNIP UBP1 UHRF1 XAB2 XBP1 YBX1 YY1 ZBTB11 ZBTB20 ZBTB22 ZBTB26 ZBTB3 ZBTB37 ZBTB40 ZBTB48 ZBTB5 ZBTB7B ZBTB9 ZKSCAN5 ZMYM2 ZNF10 ZNF100 ZNF101 ZNF107 ZNF133 ZNF136 ZNF138 ZNF14 ZNF143 ZNF17 ZNF174 ZNF182 ZNF189 ZNF195 ZNF20 ZNF200 ZNF211 ZNF213 ZNF226 ZNF250 ZNF253 ZNF254 ZNF263 ZNF267 ZNF273 ZNF277 ZNF280A ZNF304 ZNF324 ZNF324B ZNF326 ZNF331 ZNF34 ZNF343 ZNF367 ZNF397 ZNF416 ZNF419 ZNF430 ZNF431 ZNF436 ZNF44 ZNF440 ZNF441 ZNF443 ZNF444 ZNF446 ZNF449 ZNF473 ZNF490 ZNF500 ZNF503 ZNF512 ZNF513 ZNF519 ZNF526 ZNF543 ZNF548 ZNF552 ZNF555 ZNF556 ZNF559 ZNF564 ZNF574 ZNF584 ZNF586 ZNF594 ZNF597 ZNF627 ZNF644 ZNF669 ZNF670 ZNF672 ZNF675 ZNF678 ZNF680 ZNF687 ZNF689 ZNF695 ZNF700 ZNF708 ZNF714 ZNF76 ZNF766 ZNF77 ZNF771 ZNF774 ZNF775 ZNF776 ZNF785 ZNF789 ZNF791 ZNF799 ZNF8 ZNF823 ZNF837 ZNF862 ZNF91 ZNF92 ZSCAN2 ZSCAN20
Column: supp_gkw096_nar-03505-x-2015-File018.xlsx-Target_genes_per_GO_class-ZNF57
Caption: SUPPLEMENTARY DATA

Genes (54): APP ARL3 ASPM ATM AURKA AURKB BUB1 CALM2 CALM3 CDC20 CDC6 CDCA8 CDK1 CENPF CEP162 CEP170 CEP350 CKAP2 DCTN3 DLGAP5 EMD FBXO5 HAUS7 INCENP INVS KATNB1 KIF11 KIF14 KIF18A KIF20B KIF22 KIF4A LATS1 MAEA MAPRE1 MID1 MYH10 MYH9 NDE1 NEK2 NUMA1 NUSAP1 PIN4 PLK1 PRC1 RACGAP1 SACK1D SKA2 SMC3 SPAG5 TBL1X TERF1 TPX2 TTK
Column: supp_gkw096_nar-03505-x-2015-File018.xlsx-Target_genes_per_GO_class-KIF23
Caption: SUPPLEMENTARY DATA

Genes (350): KRABD5 PEG3 PRDM7 PRDM9 RBAK ZFP1 ZFP14 ZFP28 ZFP30 ZFP37 ZFP57 ZFP69 ZFP69B ZFP82 ZFP90 ZFP92 ZIK1 ZIM3 ZKSCAN1 ZKSCAN2 ZKSCAN3 ZKSCAN4 ZKSCAN5 ZKSCAN7 ZKSCAN8 ZNF10 ZNF100 ZNF101 ZNF114 ZNF12 ZNF124 ZNF132 ZNF133 ZNF135 ZNF136 ZNF138 ZNF14 ZNF140 ZNF141 ZNF154 ZNF155 ZNF157 ZNF160 ZNF169 ZNF17 ZNF175 ZNF177 ZNF18 ZNF180 ZNF181 ZNF182 ZNF184 ZNF189 ZNF19 ZNF195 ZNF197 ZNF2 ZNF20 ZNF202 ZNF205 ZNF208 ZNF211 ZNF212 ZNF213 ZNF214 ZNF215 ZNF221 ZNF222 ZNF223 ZNF224 ZNF225 ZNF226 ZNF227 ZNF229 ZNF230 ZNF233 ZNF234 ZNF235 ZNF248 ZNF25 ZNF250 ZNF251 ZNF253 ZNF254 ZNF256 ZNF257 ZNF26 ZNF263 ZNF264 ZNF267 ZNF268 ZNF273 ZNF274 ZNF275 ZNF28 ZNF282 ZNF283 ZNF284 ZNF285 ZNF286A ZNF287 ZNF3 ZNF30 ZNF300 ZNF302 ZNF304 ZNF311 ZNF317 ZNF320 ZNF324 ZNF324B ZNF331 ZNF333 ZNF334 ZNF337 ZNF33A ZNF33B ZNF34 ZNF343 ZNF347 ZNF350 ZNF354A ZNF354B ZNF354C ZNF37A ZNF382 ZNF383 ZNF394 ZNF398 ZNF404 ZNF41 ZNF415 ZNF416 ZNF417 ZNF418 ZNF419 ZNF420 ZNF425 ZNF426 ZNF429 ZNF43 ZNF430 ZNF431 ZNF432 ZNF433 ZNF436 ZNF439 ZNF44 ZNF440 ZNF441 ZNF442 ZNF443 ZNF445 ZNF446 ZNF45 ZNF454 ZNF460 ZNF461 ZNF468 ZNF470 ZNF471 ZNF473 ZNF479 ZNF480 ZNF483 ZNF484 ZNF485 ZNF486 ZNF490 ZNF493 ZNF496 ZNF500 ZNF506 ZNF510 ZNF514 ZNF517 ZNF519 ZNF525 ZNF527 ZNF528 ZNF529 ZNF530 ZNF534 ZNF540 ZNF543 ZNF544 ZNF546 ZNF547 ZNF548 ZNF549 ZNF551 ZNF552 ZNF554 ZNF555 ZNF556 ZNF557 ZNF558 ZNF559 ZNF560 ZNF561 ZNF562 ZNF563 ZNF564 ZNF565 ZNF566 ZNF567 ZNF568 ZNF569 ZNF57 ZNF570 ZNF571 ZNF573 ZNF577 ZNF578 ZNF582 ZNF583 ZNF584 ZNF585A ZNF585B ZNF586 ZNF587 ZNF587B ZNF589 ZNF595 ZNF596 ZNF597 ZNF599 ZNF605 ZNF606 ZNF607 ZNF610 ZNF611 ZNF613 ZNF614 ZNF615 ZNF616 ZNF619 ZNF620 ZNF621 ZNF624 ZNF625 ZNF626 ZNF627 ZNF630 ZNF641 ZNF649 ZNF655 ZNF658 ZNF662 ZNF665 ZNF667 ZNF669 ZNF670 ZNF671 ZNF674 ZNF675 ZNF677 ZNF678 ZNF679 ZNF680 ZNF681 ZNF682 ZNF684 ZNF688 ZNF689 ZNF69 ZNF695 ZNF699 ZNF7 ZNF700 ZNF701 ZNF705A ZNF705B ZNF705D ZNF705G ZNF707 ZNF708 ZNF709 ZNF713 ZNF716 ZNF717 ZNF721 ZNF726 ZNF727 ZNF728 ZNF729 ZNF730 ZNF732 ZNF735 ZNF736 ZNF737 ZNF74 ZNF746 ZNF747 ZNF749 ZNF75A ZNF75D ZNF763 ZNF764 ZNF765 ZNF766 ZNF77 ZNF772 ZNF773 ZNF776 ZNF777 ZNF778 ZNF780A ZNF780B ZNF782 ZNF783 ZNF785 ZNF786 ZNF789 ZNF790 ZNF791 ZNF792 ZNF793 ZNF799 ZNF8 ZNF805 ZNF808 ZNF81 ZNF813 ZNF814 ZNF816 ZNF823 ZNF829 ZNF836 ZNF84 ZNF841 ZNF844 ZNF845 ZNF846 ZNF85 ZNF850 ZNF852 ZNF860 ZNF862 ZNF878 ZNF879 ZNF880 ZNF888 ZNF891 ZNF90 ZNF91 ZNF92 ZNF93 ZNF98 ZNF99
Column: supp_gkw096_nar-03505-x-2015-File018.xlsx-Target_genes_per_GO_class-HKR1
Caption: SUPPLEMENTARY DATA

Genes (143): AARS1 ADAD2 ADAT2 ALG11 APP CDC40 CSTF1 CSTF3 CWC15 DDX41 DDX5 DEDD2 DGCR8 DHX15 DHX35 DHX38 DHX8 DICER1 DIS3 DKC1 ELAC2 EMG1 ESS2 EXOSC1 EXOSC2 FRG1 FTSJ1 GTPBP3 HNRNPA0 HNRNPA1 HNRNPA3 HNRNPC HNRNPH2 HNRNPK HNRNPL HNRNPM HNRNPR HNRNPUL1 HSD17B10 IMP3 IMP4 INTS11 INTS3 INTS4 INTS6 INTS7 KHSRP KRR1 LCMT2 LSM1 LSM3 LSM4 MAGOHB MBNL1 MLH1 MTO1 MTREX NAA38 NCBP1 NHP2 NOLC1 NOP56 NUDT21 NUFIP1 PCF11 PDCD11 PDCD7 PHF5A PIN4 PNN PNPT1 POLR2I POLR2K POP1 POP5 PPIL1 PPP2R1A PPWD1 PRMT5 PRORP PRPF19 PRPF38A PRPF38B PRPF40A PRPF8 PTBP1 QTRT2 RBM10 RBM14 RBM23 RBM25 RBM3 RBM39 RBM4 RBM6 RBM8A RBMX RPL14 RPS24 RRAGC RRP9 SETX SF1 SF3B2 SF3B5 SFPQ SLBP SMAD2 SMAD3 SMNDC1 SNRNP25 SNRNP40 SNRNP48 SNRPA SNRPD2 SNRPD3 SNRPF SNRPG SRRM1 TARBP2 TFB1M TFB2M TRMT1 TRMT6 TRNT1 TSR2 TTF2 TXNL4B TYW1 TYW1B U2AF1 UPF3B USP39 UTP11 UTP23 VIRMA WBP11 WDR3 WDR77 WTAP XAB2 YBX1 ZCCHC8
Column: supp_gkw096_nar-03505-x-2015-File018.xlsx-Target_genes_per_GO_class-NCBP2_1
Caption: SUPPLEMENTARY DATA

Genes (83): AKAP8 ANAPC11 ANAPC5 APC ASPM AURKA AURKB BAX BUB1 BUB3 CCNA2 CCNB1 CCNB2 CCNF CCNG1 CCNG2 CCNK CDC20 CDC23 CDC25A CDC25C CDC6 CDCA2 CDCA3 CDCA8 CDK1 CDK2 CENPF CEP162 CEP164 CEP55 CETN2 CETN3 CIT CKAP5 DCTN2 DCTN3 DLGAP5 ESPL1 FBXO5 HAUS7 INCENP KATNB1 KIF11 KIF18A KIF20B KIF22 KMT5A LATS1 LMLN MAP2K1 MAPRE1 MIS12 NCAPD2 NDE1 NEK2 NOLC1 NUDC NUMA1 NUP43 NUSAP1 OIP5 PLK1 RUVBL1 SACK1D SGO1 SIRT2 SKA2 SMC3 SPAG5 SPC24 SPC25 STAG2 TERF1 TIPIN TPX2 TUBB TUBB3 TXNL4B UBE2C UBE2I WEE1 ZWINT
Column: supp_gkw096_nar-03505-x-2015-File018.xlsx-Target_genes_per_GO_class-KIF23_1
Caption: SUPPLEMENTARY DATA

Genes (313): AARS1 AASDH ABCA7 ABCB6 ABCB8 ABCF2 ABL2 ACACA ACAD10 ACLY ACSM3 ACSS2 ACTA2 ACTB ACTL6A ACTR1B ACTR2 ADK AFG2B AIFM1 AK2 APAF1 ARAF ARL3 ASNS ATAD2 ATAD3A ATAD3B ATM ATP2A2 ATP5F1B ATP6AP1 ATRX AURKA AURKB BAZ1B BBS10 BBS12 BLM BRIP1 BUB1 CAMKK1 CCT2 CCT3 CCT6A CDA CDC6 CDK1 CDK16 CDK2 CDKL5 CETN2 CHD6 CHD8 CHEK2 CHKA CHKB CIT CKB CLCN3 CLCN6 COQ6 CSNK1G1 CSNK1G3 DALRD3 DARS2 DCAKD DDX10 DDX19B DDX24 DDX41 DDX49 DDX5 DDX50 DHCR24 DHX15 DHX29 DHX34 DHX35 DHX38 DHX57 DHX8 DICER1 DLD DTYMK EHD1 EHD4 EIF2AK3 EIF2B2 EIF4A1 EPHB4 ERBB2 ERCC2 ETFA FANCM FBH1 FLAD1 FMO4 FOXRED2 FPGS FYN G3BP1 GART GCDH GET3 GK GLUL GOLGA5 GRK6 GRPEL1 GSK3B GUK1 HCN3 HLA-DMA HLA-DMB HLA-DOB HLA-DRA HLTF HSP90B1 HSPA13 HSPA14 HSPA1A HSPA1B HSPA1L HSPA2 HSPA5 HSPA8 HSPH1 HYOU1 IARS1 IDH3G ILF2 IP6K1 IP6K2 IVD KIF11 KIF14 KIF18A KIF18B KIF1B KIF20B KIF22 KIF23 KIF24 KIF4A LARS1 LATS1 LDHD LMTK2 MAGI3 MAP2K1 MAP2K3 MAP3K14 MAP3K3 MAP3K7 MAP3K9 MAPK7 MAPK9 MARK3 MAST3 MCCC1 MCCC2 MCM2 MCM3 MCM5 MCM6 MCM7 MCM8 MKI67 MKKS MLH1 MMAB MORC3 MSH2 MSH5 MTHFD1 MTO1 MTOR MTREX MTRR MVD MVK MYH10 MYH9 MYO1E NARS1 NAT10 NAV2 NEK2 NME7 NMNAT1 NOLC1 NRBP1 NUAK2 NUBP2 OXSR1 PAK4 PANK1 PANK2 PANK3 PARS2 PASK PC PDIK1L PDK2 PDK3 PDK4 PEBP1 PEX1 PFKFB2 PGK1 PGK2 PHKG2 PI4K2A PIF1 PIK3C3 PIM2 PIM3 PIP4K2B PIP5K1A PIP5KL1 PKN2 PLK1 PLK4 PMS2 PMVK PNP PNPLA8 POLA1 PPOX PRKACA PRKAR1A PRKCZ PRPS1 PSMB8 PSMC3 PTK2B QRSL1 RAB1A RAB40C RAD54B RAD54L RARS2 RECQL RECQL4 RECQL5 RHOB RIOK1 RP2 RPS6KA2 RPS6KA5 RRAGC RRM1 RUNX1 RUVBL1 RUVBL2 SARS2 SCYL3 SEPHS2 SETX SHPK SLFN11 SLFN5 SMARCA2 SMARCA5 SMC3 SMG1 SPHK2 SQLE STARD9 STK10 STK17B STK40 SUCLG1 TAF1 TARS1 TARS2 TCP1 TDRD9 TESK2 TFG THNSL1 TIMM44 TK1 TOP1 TOP2A TOP2B TOR2A TOR3A TPX2 TRNT1 TTBK2 TTF2 TTK TYK2 UBE2C UBE2D3 UBE2F UBE2I UBE2J1 UBE2S UBE2T UCK2 ULK4 VCP VPS4B VRK1 VRK3 WARS1 WARS2 WEE1 XRCC3 ZRANB3
Column: supp_gkw096_nar-03505-x-2015-File018.xlsx-Target_genes_per_GO_class-FASTKD3_1
Caption: SUPPLEMENTARY DATA

Genes (117): ACTL6A ARID4A ARID4B ASF1A ASF1B BAZ1B BRD8 CABIN1 CBX5 CBX8 CENPA CHAF1A CHD6 CHD8 DPF3 EPC1 EZH2 GPX4 H1-2 H1-4 H1-5 H2AC11 H2AC12 H2AC13 H2AC14 H2AC15 H2AC16 H2AC17 H2AC20 H2AC21 H2AC25 H2AC4 H2AC6 H2AC8 H2AJ H2AX H2AZ1 H2AZ2 H2BC11 H2BC12 H2BC13 H2BC14 H2BC15 H2BC17 H2BC21 H2BC26 H2BC3 H2BC5 H2BC9 H3-3A H3-3B H3C1 H3C10 H3C2 H3C3 H3C4 H3C7 H3C8 H4C1 H4C3 HDAC1 HDAC11 HDAC4 HDAC6 HJURP HLTF HMG20B HMGB1 HMGB2 HMGN2 HP1BP3 ING3 KDM2A KDM3A KDM4A KDM4B KDM4D KDM6A KMT5A KMT5C L3MBTL2 MCM2 MORF4L2 MPHOSPH8 MSL3 NAP1L4 NASP NSD2 PAF1 PHB1 PRMT5 RBBP4 RBBP7 RBM14 RBM4 RCOR1 RERE RNF20 RPS6KA5 RSF1 RUVBL1 RUVBL2 SAP130 SELENOF SET SETDB2 SIRT2 SMARCA2 SMARCA5 SUPT7L SUV39H1 TAF5L TAF6L TERF1 TSPYL1 TSPYL2 UBN1
Column: supp_gkw096_nar-03505-x-2015-File018.xlsx-Target_genes_per_GO_class-MORF4L1_4
Caption: SUPPLEMENTARY DATA

Genes (241): ACD ACTB ACTL6A AEN ALKBH3 ANAPC11 ANAPC5 ANKRD28 APEX1 APPL1 APTX ARID4A ASH2L ATF4 ATF7IP ATM ATPAF2 ATRIP ATXN3 BLM BMAL1 BRCA1 BRD8 CALM2 CALM3 CAVIN1 CBX5 CCNA2 CCNB1 CCNE2 CCNL2 CCNO CCNT1 CDC20 CDC23 CDC25A CDC25C CDC45 CDC6 CDK1 CDK2 CHEK2 CIRBP CKS1B CLOCK CLSPN CREM DAXX DDB2 DKC1 DUSP6 E2F1 E2F3 E2F7 E2F8 ECSIT EDF1 ELL3 ELOC ELP4 EPAS1 EPC1 ERCC1 ERCC2 ERCC8 EZH2 FBXO5 FRG1 GATAD2A GMNN GTF2A1 GTF2E1 GTF3C1 GTF3C5 H2AX H4C1 H4C3 HDAC1 HDAC11 HDAC4 HDAC6 HES6 HIF1A HINFP HMGB1 HMGB2 HNRNPA1 HNRNPH2 HNRNPK HNRNPL HNRNPR HOXB13 ING3 INTS11 INTS3 INTS4 INTS6 INTS7 JUN KDM2A KIF20B KIF23 KPNA2 KPNB1 LMO4 LRCH4 MAML1 MAPK7 MCM10 MCM2 MCM3 MCM5 MCM6 MCM7 MCM8 MED19 MED21 MED30 MED7 MORC3 MORF4L1 MRE11 MUTYH NCBP1 NCBP2 NFKB2 NFYA NFYB NFYC NHP2 NPAT NUCLEOLIN NUDT16 NUDT21 NUFIP1 NUMA1 NUP98 OGG1 OIP5 PAF1 PBX1 PCF11 PCNA PHB1 PHF12 PITX2 PKNOX1 PLK1 PNN POLA1 POLD2 POLD4 POLR1A POLR1D POLR2I POLR2K POLR3F POLR3H POLR3K POT1 PRPF19 PRPF40A PRPF8 PTBP1 PYM1 RBBP4 RBBP7 RBM14 RBM25 RBM27 RBM39 RBM4 RBM8A RECQL5 RERE RLIM RNF34 RNF6 RPA1 RPA2 RPAIN RPS19BP1 RPS2 RPS6KA2 RPS6KA5 RUVBL1 RUVBL2 SAP130 SET SETX SIN3A SIVA1 SIX1 SMAD2 SMAD3 SMAD6 SMARCA2 SMARCA5 SMNDC1 SNAI3 SNRPD2 SNRPD3 SNRPF SNRPG SON SRRM1 SUPT7L TAF1 TAF5L TAF6L TBL1X TBP TBPL1 TBX2 TDG TERF1 TFDP2 THAP1 TINF2 TOP1 TOP2A TOP2B TP53BP1 TTF2 U2AF1 UBA52 UBB UBE2C UBE2I UBN1 USP1 WBP11 WDHD1 WEE1 WTAP XAB2 XPC XPO1 XRCC1 YY1 ZMYM2
Column: supp_gkw096_nar-03505-x-2015-File018.xlsx-Target_genes_per_GO_class-MED24
Caption: SUPPLEMENTARY DATA

Genes (148): ABCB6 ABCB8 ABCF2 ACAT1 AIFM1 AK2 ALDH3A2 APEX2 ARL2BP ATP5F1B ATP5F1E ATP5IF1 ATP5MC1 ATP5MK ATP5PD BAD BAK1 BAX BNIP2 CAT CBX5 CDS2 CENPF CHCHD3 CHKB COX6A1 COX6B1 COX7A2L COX8A CPT1A CYB5B CYCS DDX19B DHCR7 DHODH DNAJC19 EIF5A2 EMD EPC1 FAF1 FAHD1 FAM156A FDXR FKBP8 FYN GCAT GCDH GCHFR GK GNAZ GPX4 HADH HSD17B10 HSD17B8 IMMP1L KPNA2 KPNA3 KPNA4 KPNB1 LBR LDHD LEMD3 LETM2 LMNA LMNB1 MCCC1 MFN1 MLXIP MON2 MSTO1 MTCH2 MTOR NARF NDUFA11 NDUFA2 NDUFA6 NDUFAF3 NDUFB11 NDUFB3 NDUFB5 NDUFS8 NDUFV3 NUCB2 NUP214 NUP42 NUP43 NUP62CL NUP88 NUP93 NUP98 NXT1 PC PCNA PDK4 PEBP1 PHB1 PHB2 PNPT1 POLA1 POLG PPOX RETSAT RHOT1 RTN4 S100A6 SCD SENP2 SFXN2 SFXN5 SIGMAR1 SLC25A11 SLC25A17 SLC25A19 SLC25A25 SLC25A27 SLC25A28 SLC25A29 SLC25A3 SLC25A33 SLC25A35 SLC25A36 SLC25A37 SLC25A42 SLC25A44 SLC67A1 SMAD3 STOML2 SUCLG1 SUN1 SUN2 SUOX TIMM10 TIMM17A TIMM44 TIMM9 TMPO TNKS TNPO2 TOMM40 TOMM40L TOMM70 TXNIP UACA UCP2 UQCR11 UQCRC2 WASF1 WTAP
Column: supp_gkw096_nar-03505-x-2015-File018.xlsx-Target_genes_per_GO_class-XPO1
Caption: SUPPLEMENTARY DATA

Paper: PMC4889920 (part 2 of 2)
